Paper: PMC11120746
Gene lists read by software from the paper's tables and supplementary files (Rummagene). Names were converted to human gene symbols, whatever the organism studied; row order is not kept.

Column: genes-15-00628.nxml-Table_2-Unnamed_0
Genes (31): CD38, CMPK2, DTX3L, EIF2AK2, EPSTI1, GALNTL6, GBP4, HERC6, IFI27, IFI35, IFI44, IFI44L, IFIT1, IFIT3, IFITM1, ISG15, LGALS3BP, MX1, OAS1, OAS2, OAS3, OASL, PARP9, PHYH, PLSCR1, PTPRG, RNF213, SPATS2L, STAT2, USP18, XAF1
